Paper: PMC6189092
Gene lists read by software from the paper's tables and supplementary files (Rummagene). Names were converted to human gene symbols, whatever the organism studied; row order is not kept.

Column: 41431_2018_208_MOESM1_ESM.docx-0-Gene
Caption: In nine probands (**1**)  Supplemental Material
Genes (19): ABCC9 ACTN2 CTNNA3 DES DSC2 DSP HCN4 LAMA4 LDB3 MYBPC3 MYH6 MYH7 MYL2 MYPN PKP2 RBM20 SCN5A TNNT2 TTN
